Paper: PMC5355282
Gene lists read by software from the paper's tables and supplementary files (Rummagene). Names were converted to human gene symbols, whatever the organism studied; row order is not kept.

Column: oncotarget-08-11517-s002.xlsx-Table_S8-Supplementary_Table_8_The_genes_with_non-synonymous_A_-_G_hyper-editing_sites
Caption: sites (RES), with an average of 14,879 per sample (range from 800 to 43,708, **Supplementary Table 1**)
Genes (46): ACAP2, ACRBP, AHCY, ARL11, ATP1A1, AZIN1, BLCAP, C16orf89, CAST, CHD6, CSF3R, DCTN4, FAM193A, FASTKD2, GRWD1, GTPBP2, GYS1, IL12RB1, KDM2A, KLHL9, MED17, MSH2, NARF, NCSTN, NOP14, NUMA1, PDCD7, PDXDC1, PRPF38B, RPRD2, SCYL1, SEPHS1, SETX, SFT2D1, SRRM1, STAT2, STX4, SUPT20H, TCF3, TM9SF2, TMEM53, TOP6BL, USO1, USP4, WDR70, ZNF761

Column: oncotarget-08-11517-s002.xlsx-Table_S10-Unnamed_7
Caption: sites (RES), with an average of 14,879 per sample (range from 800 to 43,708, **Supplementary Table 1**)
Genes (21): AMBRA1, ANAPC16, AP1G2, BACE1, CAST, DGLUCY, EEF1D, FAM193A, GRSF1, HMOX2, LIPT1, MANBAL, NCSTN, OSTF1, PLEKHA8, POMZP3, PROSER3, SFT2D1, TARDBP, USP32, YEATS2

Column: oncotarget-08-11517-s002.xlsx-Table_S10-Unnamed_14
Caption: sites (RES), with an average of 14,879 per sample (range from 800 to 43,708, **Supplementary Table 1**)
Genes (18): AMBRA1, ANAPC16, CAST, DGLUCY, EEF1D, FAM193A, GRSF1, HMOX2, LIPT1, MANBAL, NCSTN, OSTF1, PLEKHA8, PROSER3, SFT2D1, TARDBP, USP32, YEATS2

Column: oncotarget-08-11517-s002.xlsx-Table_S11-Unnamed_9
Caption: sites (RES), with an average of 14,879 per sample (range from 800 to 43,708, **Supplementary Table 1**)
Genes (16): BLCAP, CCAR1, CHD6, CTC1, DCTN4, GTPBP2, GYS1, KLHL9, PDCD7, PDXDC1, RALY, SCYL1, SFT2D1, SRRM1, TCF3, TMEM53

Column: oncotarget-08-11517-s002.xlsx-Table_S12-Unnamed_1
Caption: sites (RES), with an average of 14,879 per sample (range from 800 to 43,708, **Supplementary Table 1**)
Genes (59): AHR, APOL6, CDC5L, CTSS, DNAL1, DTWD2, EMP2, FCF1, GATC, GGA2, GGCX, GK5, GNE, GOLGA3, GSR, GSTCD, HMOX2, IFNAR1, IRAK4, KCNE3, MAPK13, MAVS, MECR, METTL2A, MRPL30, MRPS16, NDUFC2, NOP14, ORAI2, PAQR5, PATJ, PBLD, PEX26, PHAX, POLH, PSMB2, PTGIS, QPCTL, RSKR, SLC35E2B, SLC43A2, SPN, SSR3, TAF8, TEP1, TMEM87A, TMPO, TXNDC15, UGGT1, VHL, VPS53, XIAP, ZDHHC20, ZNF264, ZNF440, ZNF486, ZNF566, ZNF587, ZNF626

Column: oncotarget-08-11517-s002.xlsx-Table_S13-Unnamed_1
Caption: sites (RES), with an average of 14,879 per sample (range from 800 to 43,708, **Supplementary Table 1**)
Genes (13): AHR, CDC5L, EMP2, GNE, MAPK13, NDUFC2, NOP14, PATJ, POLH, SPN, TEP1, VHL, XIAP

Column: oncotarget-08-11517.nxml--Gene_Name
Caption: Supplementary Table 4, 6 and 8, Supplementary Figure 7. Among them, the editing sites chr8:**1**  The selected genes with non-synonymous A -> G hyper-editingAZIN1NOP14CHD6TCF3ATP1A1KDM2ACSF3RMSH2NUMA1
Genes (9): ATP1A1, AZIN1, CHD6, CSF3R, KDM2A, MSH2, NOP14, NUMA1, TCF3
